Paper: PMC8057009
Source: Rummagene, which extracts columns of genes from supplementary tables. Genes are given as human symbols even where the study used another organism, and not in the table's order.

Column: 13073_2021_881_MOESM3_ESM.xls-Table_S2-Unnamed_1
Caption: In this integrated space, we performed graph-based clustering [**3**]  Additional file 3: Table S2. Cell type marker genes and statistics
Genes (203): CD48 ANXA5 ITM2C HMGN2 SMIM14 CORO1A HSP90B1 CDK1 TUBA1B PTMA CTSD ACAP1 CTSS PTPRC HLA-DPB1 CD99 CLU HLA-DRB1 ARHGDIB MAOB HNRNPA2B1 S100A9 TUBB BTG1 CD9 CHCHD2 CTSG CSTB COTL1 CD37 PPP1R15A CST3 LST1 TMSB4X HPGD CALM2 TK1 SDF2L1 CD68 PRDX4 FTL EIF1 LMNA NUSAP1 S100A10 GZMA SRGN LCK TPI1 NCOR2 UBB PDIA4 HLA-DQA1 MS4A7 YBX1 XBP1 CD3G IL7R CD69 DNAJA1 GIMAP7 BTG2 CRELD2 LGALS1 CD3D H3-3A TPSAB1 STMN1 MZB1 H2AZ1 HLA-DQB1 FKBP2 ZFP36L2 SMC4 S100A6 H4C3 CD52 RGS13 HMGB2 CD74 NPC2 IER2 SAMSN1 CTSZ HNRNPA1 HLA-A SERPINA1 RRM2 CPA3 NPM1 FTH1 HERPUD1 CTSL FAU SLC25A5 AIF1 DDX5 UBA52 ID2 PIM2 ANXA1 VIM DDX39A HSPA1B LIMD2 SLC18A2 KIT BIRC5 HLA-DPA1 H2AZ2 SAT1 CD79A PSAP ENO1 DERL3 LSM5 TPT1 CD63 CFL1 H3-3B SSR3 HMGA1 UBE2J1 NR4A1 SPCS3 BRI3 FCRL5 SPCS1 PFN1 MKI67 ALOX5AP ARPC2 RORA CKS2 KRT1 CAPG CD83 TYMS HSP90AB1 ACTG1 GRN GATA2 B2M KLRB1 FKBP11 PPP1CA NFKBIA GLUL EVL GAPDH RGS1 CALM3 ACTB LYZ BANK1 CXCR4 RAC2 TMEM59 CD27 TNFAIP3 VWA5A CD2 VPREB3 EEF1A1 HLA-DRA LAPTM5 ANP32B FOSB FCER1G TYROBP S100A11 CD3E SDC1 DUSP5 CD7 EEF1B2 SEC11C LGALS3 ERGIC3 CCL5 SPI1 POU2AF1 DNAJB9 LTB CD79B IL32 SSR4 MS4A1 EGR1 FYN UBE2C JUN CTSB ANXA2 HMGB1 TSC22D3 HPGDS LAPTM4A TPD52 HMGN1 PTTG1 DYNLL1 TMSB10

Column: 13073_2021_881_MOESM5_ESM.xls-Table_S4-Table_S4_Macrophage_cluster_marker_genes_and_relative_statistics
Caption: RA, UC, and CD, we performed a pseudo-bulk differential expression analysis (“Methods,” Additional file **5**)  Additional file 5: Table S4. Macrophage cluster marker genes and relative statistics
Genes (167): OASL NAMPT IFITM2 FPR1 CCL4L2 IL1RN PLSCR1 SERPINB1 APOE CD74 VSIG4 S100A6 CLIC1 TXN STXBP2 COXFA4 C1QB SH3BGRL3 CCL2 HLA-DQB1 VAMP8 FCN1 SELL GPNMB LST1 IRF7 VMP1 NFKBIA SOD2 DDX5 ACP5 DUSP1 MNDA WARS1 MCL1 SLC25A37 ZFP36 TAP1 SAT1 ALDH2 KLF6 ISG15 CCL4 NINJ1 OAS1 HLA-DRA RSAD2 JUNB HLA-DRB1 LY6E CCL8 FCGRT IFI35 ACTB FBP1 TPM4 RETN CD52 IFI27 IFIT1 H3-3B JUND GABARAP RGS2 FOS CFP C1QA S100A12 CCL3 PEBP1 GBP5 IFIT3 LILRA5 STAT1 IFI30 SRGN BCL2A1 S100A9 APOBEC3A DUSP6 CD48 MT2A APOC1 IFI6 COTL1 GBP1 CD55 LILRB4 IER2 CCNL1 GAPDH HLA-DMA PLAC8 TAOK1 ZEB2 VAMP5 LILRB2 GSTP1 CXCL11 CTSB PTPRE NUPR1 H3-3A AIF1 LAP3 CD14 PLAUR LYZ DEFB1 IFITM1 CORO1A TIMP1 EPSTI1 MX2 GCHFR AP1S2 CSTA TYMP MARCO TNFSF10 SERPINB9 MAFB HLA-DQA1 CD9 MGST3 SGK1 PSMA7 EEF1D S100A8 RNF213 ALOX5AP LTA4H CXCL10 IDO1 IFIT2 CTSL MX1 ISG20 LYN UBE2L6 MARCKS CCL7 FGR IFITM3 HPSE SPP1 CDKN1A PTPRC CD300E HLA-DRB5 TNFSF13B S100A4 NCF1 ATP6V0C COX7C TMSB4X FABP4 HLA-DPB1 HLA-DPA1 HLA-DMB HINT1 PLEK SLC2A3 VCAN PSMB9 FGL2 UBB
